Gene lists read by software from the paper's tables and supplementary files (Rummagene). Names were converted to human gene symbols, whatever the organism studied; row order is not kept.

Genes (11): CDX2, CITED1, CITED2, DLX2, DLX3, DLX4, DLX5, DNMT1, DNMT3A, DNMT3B, ELF2
Column: 1756-0381-5-12.nxml--Unnamed_0
Caption: obtained - out of 18,670 genes isolated from of the bovine genome - (i) **4**  Biological gold standard for transcription factorsSIX2SIX3SOX13SOX15SOX17SOX2SP1SPARCSTAT2TBX10TBX15TBX18TBX5

Genes (13): EOMES, ETS1, ETS2, FOSB, FOXA2, GATA2, GATA3, GATA4, GATA5, GATA6, HAND1, HNF4A, HOXA4
Column: 1756-0381-5-12.nxml--Unnamed_1
Caption: obtained - out of 18,670 genes isolated from of the bovine genome - (i) **4**  Biological gold standard for transcription factorsSIX2SIX3SOX13SOX15SOX17SOX2SP1SPARCSTAT2TBX10TBX15TBX18TBX5

Genes (13): HOXB9, HOXC4, HOXD10, HOXD11, HOXD13, JUN, JUND, KLF10, KLF13, KLF15, KLF3, KLF4, KLF5
Column: 1756-0381-5-12.nxml--Unnamed_2
Caption: obtained - out of 18,670 genes isolated from of the bovine genome - (i) **4**  Biological gold standard for transcription factorsSIX2SIX3SOX13SOX15SOX17SOX2SP1SPARCSTAT2TBX10TBX15TBX18TBX5

Genes (13): KLF9, MSX1, MXI1, MYB, MYC, OSTF1, OTX2, PAX9, PHB1, PHLDA1, PITX2, POU5F1, SALL1
Column: 1756-0381-5-12.nxml--Unnamed_3
Caption: obtained - out of 18,670 genes isolated from of the bovine genome - (i) **4**  Biological gold standard for transcription factorsSIX2SIX3SOX13SOX15SOX17SOX2SP1SPARCSTAT2TBX10TBX15TBX18TBX5

Genes (13): SIX2, SIX3, SOX13, SOX15, SOX17, SOX2, SP1, SPARC, STAT2, TBX10, TBX15, TBX18, TBX5
Column: 1756-0381-5-12.nxml--Unnamed_4
Caption: obtained - out of 18,670 genes isolated from of the bovine genome - (i) **4**  Biological gold standard for transcription factorsSIX2SIX3SOX13SOX15SOX17SOX2SP1SPARCSTAT2TBX10TBX15TBX18TBX5

Genes (235): AHR, AIRE, ALX1, ALX4, ASCL1, ATF1, ATF2, ATF5, ATF7, ATOH1, ATOH7, BACH2, BARX1, BARX2, BMP2, BRCA1, CDX1, CDX4, CEBPE, CLOCK, CREM, CRX, CSTA, CUX2, DACH1, DBP, DEAF1, DLX6, DMBX1, DMRT3, DRGX, E2F2, E2F3, EGR2, EGR3, ELF5, ELK1, ELK3, ESR1, ESR2, ESX1, ETS1, ETS2, ETV1, ETV2, ETV4, EVX1, EZH1, FEV, FLI1, FOXB1, FOXD2, FOXD3, FOXE1, FOXE3, FOXF2, FOXJ1, FOXJ3, FOXL1, FOXL2, FOXN2, FOXP3, FOXP4, FOXR1, FOXR2, FOXS1, GABPA, GATA1, GBX1, GCM2, GFI1, GRHL3, GSC2, GSX1, GSX2, HES2, HES4, HES5, HES7, HHEX, HIF3A, HMX1, HMX3, HNF1A, HSF2, HSF4, IKZF1, IKZF2, IRX1, IRX2, IRX3, IRX4, IRX5, ISL1, KLF1, KLF11, KLF12, KLF14, KLF7, KLF8, LEF1, LHX1, LHX2, LHX3, LHX4, LHX5, LHX6, LHX9, LMX1A, LMX1B, MAFA, MAFF, MAFK, MEF2A, MEF2D, MEIS1, MEOX1, MEOX2, MESP2, MIXL1, MLXIP, MNT, MYCN, MYF5, MYF6, MYOG, MYT1, NFE2, NFIA, NFKB2, NFYC, NKRF, NME2, NOBOX, NPAS1, NR0B1, NR1D1, NR1H4, NR1I2, NR1I3, NR2E1, NR4A3, NR6A1, NRL, OLIG3, OSR1, OSR2, OTP, OTX1, OVOL2, PAX1, PAX2, PAX3, PAX4, PAX5, PAX7, PAX8, PBX1, PDX1, PITX3, PPARA, PPARD, PRDM2, PROP1, PROX1, PRRX2, PTF1A, PURA, RARG, RAX2, REL, RERE, RFX3, RUNX1, RUNX2, RUNX3, SALL3, SHOX, SIM1, SIM2, SIX5, SMAD2, SMAD5, SMAD9, SNAI3, SOX1, SOX10, SOX12, SOX14, SOX18, SOX5, SOX7, SOX8, SP2, SP3, SP5, SP7, SRY, STAT4, STAT6, TAL1, TBP, TBR1, TBX19, TBX20, TBX21, TBX22, TBX4, TBX6, TCF25, TEF, TFCP2, TFEC, TLX1, TLX2, TLX3, TP53, TUB, USF1, VAX1, VDR, VSX1, WT1, ZBED1, ZEB1, ZFP1, ZFP37, ZFP42, ZFY, ZHX1, ZHX2, ZIC3, ZIC5, ZIM3, ZNF24
Column: 1756-0381-5-12-S1.xlsx-Feuil1-pfam_spe
Caption: cases, inferred by electronic annotation, we made also use of the TcoF-DB set of **1**  Additional file 1First ranked genes by tf-idf and presence-absence scores with IPA software comments (location, function). The colors mark annotation from databases: IPA, red, GO, green. hes1 = hairy/enhancer of split 1, (Drosophila) / ascl2 = Achaete-scute homolog 2 / fos, cfos, AP1 / gata3 = GATA-binding factor 3 / hand1 = Heart - and neural crest derivatives-expressed protein 1 / id2= inhibitor of DNA-binding 2 / Nanog = Homeobox protein NANOG / stat3= Signal transducer and activator of transcription /esr1= / p53=tumor protein / phb2= repressor of estrogen receptor activity (or REA). zinc-finger: GATA3; bHLH: ascl2, hand1, hes1, id2; homeodomain: nanog; ncogene: cFos  Click here for file

Genes (118): AHR, AIRE, ALX1, ALX4, ASCL1, ATF1, ATF2, ATF5, ATF7, ATOH1, ATOH7, BACH2, BARX1, BARX2, BMP2, BRCA1, CDX1, CDX4, CEBPE, CLOCK, CREM, CRX, CUX2, DACH1, DBP, DEAF1, DLX6, DMBX1, DMRT3, DRGX, E2F2, E2F3, EGR2, EGR3, ELF5, ELK1, ELK3, ESR1, ESR2, ESX1, ETS1, ETS2, ETV1, ETV2, ETV4, EVX1, EZH1, FEV, FLI1, FOXB1, FOXD2, FOXD3, FOXE1, FOXE3, FOXF2, FOXJ1, FOXJ3, FOXL1, FOXL2, FOXN2, FOXP3, FOXP4, FOXR1, FOXR2, FOXS1, GABPA, GATA1, GBX1, GCM2, GFI1, GRHL3, GSC2, GSX1, GSX2, HES2, HES4, HES5, HES7, HHEX, HIF3A, HMX1, HMX3, HNF1A, HSF2, HSF4, IKZF1, IKZF2, IRX1, IRX2, IRX3, IRX4, IRX5, ISL1, KLF1, KLF11, KLF12, KLF14, KLF7, KLF8, LEF1, LHX1, LHX2, LHX3, LHX4, LHX5, LHX6, LHX9, LMX1A, LMX1B, MAFA, MAFF, MAFK, MEF2A, MEF2D, MEIS1, MEOX1, MEOX2, MESP2
Column: 1756-0381-5-12-S1.xlsx-Feuil2-pfam_spe

Genes (110): CSTA, MIXL1, MLXIP, MNT, MYCN, MYF5, MYF6, MYOG, MYT1, NFE2, NFIA, NFKB2, NFYC, NKRF, NME2, NOBOX, NPAS1, NR0B1, NR1D1, NR1H4, NR1I2, NR1I3, NR2E1, NR4A3, NR6A1, NRL, OLIG3, OSR1, OSR2, OTP, OTX1, OVOL2, PAX1, PAX2, PAX3, PAX4, PAX5, PAX7, PAX8, PBX1, PDX1, PITX3, PPARA, PPARD, PRDM2, PROP1, PROX1, PRRX2, PTF1A, PURA, RARG, RAX2, REL, RERE, RFX3, RUNX1, RUNX2, RUNX3, SALL3, SHOX, SIM1, SIM2, SIX5, SMAD2, SMAD5, SMAD9, SNAI3, SOX1, SOX10, SOX12, SOX14, SOX18, SOX5, SOX7, SOX8, SP2, SP3, SP5, SP7, SRY, STAT4, STAT6, TAL1, TBP, TCF25, TEF, TFCP2, TFEC, TLX1, TLX2, TLX3, TP53, TUB, USF1, VAX1, VDR, VSX1, WT1, ZBED1, ZEB1, ZFP1, ZFP37, ZFP42, ZFY, ZHX1, ZHX2, ZIC3, ZIC5, ZIM3, ZNF24
Column: 1756-0381-5-12-S1.xlsx-Feuil2-pfam_spe_1

Paper: PMC3563503
